Paper: PMC9618605
Source: Rummagene, which extracts columns of genes from supplementary tables. Genes are given as human symbols even where the study used another organism, and not in the table's order.

Column: DataSheet1.xlsx-Table_S3-Table_S3_Summary_of_differential_expressed_genes_of_three_m6A_cluster_related_to_CRC_patient_s_recurrence_by_Univariable_Cox_regression
Caption: Click here for additional data file
Genes (30): ABCC4, ABHD17B, AP1AR, C5orf24, CDC42SE2, CHMP1B, EGLN1, FAR1, GMCL1, GUF1, HDAC7, HNF4G, KCTD9, MFAP3, MIER3, MOB1A, OCLN, PKP2, PTGER4, RCHY1, RIPK1, RMND5A, RNFT1, STAG1, TNFSF10, TPD52, VDAC3, VKORC1, ZFHX3, ZNF780A

Column: DataSheet1.xlsx-Table_S4-Table_S4_Person_analysis_between_m6A_regulator_and_mRNAs
Caption: Click here for additional data file
Genes (27): ALKBH5, CBLL1, EIF3A, ELAVL1, FMR1, FTO, G3BP1, G3BP2, HNRNPA2B1, HNRNPC, IGF2BP1, IGF2BP2, IGF2BP3, METTL14, METTL3, METTL5, PRRC2A, RBM15, RBM15B, WTAP, YTHDC1, YTHDC2, YTHDF1, YTHDF2, YTHDF3, ZC3H13, ZCCHC4

Column: DataSheet1.xlsx-Table_S5-Table_S5_Univariable_Cox_regression_results_of_interested_modules_obtained_from_WGCNA
Caption: Click here for additional data file
Genes (246): AADAT, AASDHPPT, ABCB10, ABCE1, ACVRL1, AEBP2, AIRIM, ALKBH8, ANAPC10, ARHGAP11B, ARID4A, ARL13B, ASCC3, ASNSD1, ASPM, ATAD2, ATAD5, ATP13A3, ATR, BCCIP, BNIP2, BRIP1, BRIX1, BRMS1L, BUB1, CAPN11, CCHCR1, CCNJ, CCT5, CDC123, CDK1, CDV3, CEBPZ, CENPE, CENPL, CGA, CHORDC1, CHRNA4, CKAP2L, CLEC3B, CRYBB3, CSGALNACT2, CUL1, CYP11B2, DBF4, DCAF16, DCUN1D5, DDIAS, DDX1, DDX18, DDX21, DDX46, DDX5, DDX55, DHX57, DHX9, DNAJC27, DNAJC9, DNTTIP2, DRC8, DYNC1LI1, E2F6, E2F7, ECT2, EED, EEF1E1, EFCAB7, EIF3J, ENOPH1, EOGT, EXOC6, EXOC8, EXOSC9, EXTL2, FAIM, FANCL, FAT4, FBXO45, FBXO5, FLVCR1, FUT4, FXYD1, FZD3, GAMT, GLMN, GNL2, GNL3, GNPNAT1, HADH, HAT1, HAUS6, HELLS, HIVEP2, HNRNPA1, HNRNPA2B1, HPCA, HPS5, HSF2, HSP90AA1, HSPD1, ICE1, IFT81, INPP4A, INTS2, IPO7, IRAK1BP1, ITGA1, IWS1, KIF11, KIF14, KIF18A, KIF23, KNTC1, KPNA2, KPNB1, KRR1, KRT36, LAMA1, LCAT, LCLAT1, LIG3, LRRC58, LTV1, LUC7L2, LYAR, MAGIX, MAP4K3, MASTL, MCM10, MCM6, MCM8, MED17, MEF2D, METAP2, METTL3, METTL8, MITD1, MNAT1, MPHOSPH10, MRPL3, MSH2, MSH6, MTR, NAA25, NACA, NANP, NCAPG2, NDC80, NEMF, NEU4, NFXL1, NHEJ1, NIFK, NOC3L, NOLC1, NPM1, NSRP1, NUDT7, NUF2, NUSAP1, OLA1, OR2H1, PAICS, PARP2, PCM1, PIK3R4, PITPNB, PLA2G4F, PLK4, PLXDC1, PNPT1, POLG2, POLQ, POLR1B, POLR3G, PPAT, PSMD14, PSME4, PTPN12, R3HDM1, RAN, RCN2, RECQL, RFC4, RIOK1, RNASEH1, RNF151, RPS6KB1, RPS6KC1, RRM2, RSRC1, SACS, SAXO6, SCFD1, SHCBP1, SKP2, SLC12A2, SLC19A2, SLC22A12, SLC30A6, SLC35B4, SMC4, SPDL1, SPIN4, SPRTN, SPSB3, SRP54, SRP9, SRSF10, SUCO, SUPT16H, TAF1A, TAF5L, TESK2, TEX30, TLN1, TMEM39A, TNKS2, TOMM20, TOP2A, TOPBP1, TRADD, TRIM59, TRMT11, TRMT61B, TTL, TWF2, U2SURP, UBA2, UBE2Q2, UTP3, UTP6, VCPKMT, VPS54, WDR75, WRN, XPO1, XPOT, ZDHHC17, ZNF106, ZNF30, ZNF700, ZNF766, ZNHIT6, ZWILCH, ZZZ3
